Source: Rummagene, which extracts columns of genes from supplementary tables. Genes are given as human symbols even where the study used another organism, and not in the table's order.

Genes (417): ABCB1, ABCC2, ABCC4, ABCG2, ABL1, ABL2, ACVR1B, AKT1, AKT2, AKT3, ALK, ALOX12B, AMER1, APC, APCDD1, AR, ARAF, ARID1A, ARID1B, ARID2, ASXL1, ATM, ATR, ATRX, AURKA, AURKB, AXIN2, AXL, BACH1, BAP1, BARD1, BCL2, BCL6, BCOR, BCORL1, BCR, BLM, BMPR1A, BRAF, BRCA1, BRCA2, BRD4, BRIP1, BTG2, BTK, C8orf34, CALR, CARD11, CASP8, CBFB, CBL, CCN6, CCND1, CCNE1, CD22, CD274, CD70, CD74, CD79A, CD79B, CDC73, CDH1, CDH2, CDH20, CDH5, CDK12, CDK4, CDK6, CDK8, CDKN1A, CDKN1B, CDKN2A, CDKN2B, CEBPA, CFTR, CHD2, CHD4, CHEK1, CHEK2, CHUK, CIC, CRBN, CREBBP, CRKL, CSF1R, CSF3R, CTCF, CTNNA1, CTNNB1, CUL3, CUL4A, CUL4B, CXCR4, CYLD, CYP17A1, CYP1B1, CYP2C19, CYP2C8, CYP2D6, CYP3A5, DAXX, DDR1, DDR2, DICER1, DIS3, DNMT3A, DOT1L, DPYD, EED, EGFR, EP300, EPHA3, EPHA5, EPHA6, EPHA7, EPHB1, EPHB4, EPHB6, ERBB2, ERBB3, ERBB4, ERCC1, ERCC2, ERCC3, ERCC4, ERG, ERRFI1, ESR1, ETV1, ETV4, ETV5, ETV6, EWSR1, EZH2, EZR, FANCA, FANCD2, FANCE, FANCF, FANCG, FANCI, FANCL, FANCM, FAS, FAT1, FAT3, FBXW7, FCGR3A, FGF14, FGF3, FGF4, FGF6, FGFR1, FGFR2, FGFR4, FH, FLCN, FLT1, FLT3, FLT4, FOXL2, FOXP1, FRS2, FUBP1, GABRA6, GALNT12, GATA1, GATA2, GEN1, GLI1, GNA11, GNA13, GNAQ, GNAS, GRIN2A, GRM3, GSK3B, GSTP1, H3-3A, HDAC2, HFE, HGF, HLA-A, HLA-B, HLA-C, HNF1A, HOXB13, HRAS, HSD3B1, HSP90AA1, ID3, IDH2, IDO1, IDO2, IGF1, IGF1R, IGF2R, IKBKE, IKZF1, INHBA, INPP4B, INSR, IRF2, IRF4, IRS2, JAK1, JAK2, JAK3, JUN, KAT6A, KDM5A, KDM5C, KDM6A, KDR, KEAP1, KEL, KIT, KLHL6, KMT2A, KMT2C, KMT2D, KRAS, LMO1, LRP1B, LRP2, LRP6, LYN, LZTR1, MAF, MAGI2, MAN1B1, MAP2K1, MAP3K1, MAP3K13, MAPK1, MAX, MC1R, MCL1, MDM2, MED12, MERTK, MET, MITF, MKNK1, MKNK2, MLH1, MLH3, MPL, MSH2, MSH3, MSH6, MST1R, MTHFR, MTOR, MUTYH, MYB, MYC, MYCL, MYCN, MYD88, NBN, NCOR1, NF1, NF2, NFE2L2, NFKBIA, NKX2-1, NOTCH1, NOTCH2, NOTCH3, NOTCH4, NPM1, NQO1, NRAS, NRP2, NSD1, NT5C2, NTHL1, NTRK1, NTRK2, NTRK3, NUDT1, NUP93, NUTM1, P2RY8, PAK3, PALB2, PARP1, PARP2, PARP3, PARP4, PAX5, PBRM1, PDCD1, PDCD1LG2, PDGFRA, PDGFRB, PDK1, PHLPP2, PIK3C2B, PIK3C2G, PIK3C3, PIK3CA, PIK3CB, PIK3CG, PIK3R1, PIK3R2, PIM1, PLCG2, PMS2, PNRC1, POLD1, POLE, PPARG, PPM1D, PPP2R1A, PPP2R2A, PRDM1, PREX2, PRKCI, PRKDC, PRSS1, PRSS8, PTCH1, PTCH2, PTEN, PTPRD, PTPRO, QKI, RAD21, RAD50, RAD51, RAD51B, RAD51C, RAD54L, RAF1, RANBP2, RARA, RB1, RBM10, REL, RET, RICTOR, RNF43, ROS1, RPA1, RPTOR, RSPO2, RUNX1, RUNX1T1, SDHA, SDHAF2, SDHB, SETD2, SF3B1, SGK1, SLC19A1, SLC22A2, SLC34A2, SLCO1B3, SLIT2, SMAD2, SMAD3, SMAD4, SMARCA4, SMARCB1, SMO, SNCAIP, SOX10, SOX2, SOX9, SPEN, SPOP, SPTA1, SRC, STAG2, STAT3, STAT4, STK11, SUFU, SULT1A1, SYK, TAF1, TBX3, TEK, TERT, TET2, TGFBR2, TIPARP, TMEM127, TMPRSS2, TNFAIP3, TNFRSF14, TNKS, TNKS2, TOP1, TOP2A, TP53, TP53BP1, TRRAP, TSC1, TSC2, TSHR, TYRO3, U2AF1, UMPS, VEGFA, WRN, WT1, XPC, XPO1, XRCC1, XRCC2, XRCC3, ZBTB2, ZNF217, ZNRF3
Column: 12920_2022_1376_MOESM1_ESM.xlsx-Supplementary_TCGA_PM2_data-Table_S1_Gene_mutations_in_the_TCGA_cohort; 12920_2022_1376_MOESM1_ESM.xlsx-Supplementary_TCGA_PM2_data-Unnamed_61
Caption: extracted mutations of pm2.0-covered genes in the TCGA data using Python 2.7 (Additional file **1**)  Additional file 1: Table S1. Gene mutations in the TCGA cohort

Genes (416): ABCB1, ABCC2, ABCC4, ABCG2, ABL1, ABL2, ACVR1B, AKT1, AKT2, AKT3, ALK, ALOX12B, AMER1, APC, APCDD1, AR, ARAF, ARID1A, ARID1B, ARID2, ASXL1, ATM, ATR, ATRX, AURKA, AURKB, AXIN2, AXL, BACH1, BAP1, BARD1, BCL2, BCL6, BCOR, BCORL1, BCR, BLM, BMPR1A, BRAF, BRCA1, BRCA2, BRD4, BRIP1, BTG2, BTK, C8orf34, CALR, CARD11, CASP8, CBFB, CBL, CCN6, CCND1, CCNE1, CD22, CD274, CD70, CD74, CD79A, CD79B, CDC73, CDH1, CDH2, CDH20, CDH5, CDK12, CDK4, CDK6, CDK8, CDKN1A, CDKN1B, CDKN2A, CDKN2B, CEBPA, CFTR, CHD2, CHD4, CHEK1, CHEK2, CHUK, CIC, CRBN, CREBBP, CRKL, CSF1R, CSF3R, CTCF, CTNNA1, CTNNB1, CUL3, CUL4A, CUL4B, CXCR4, CYLD, CYP17A1, CYP1B1, CYP2C19, CYP2C8, CYP2D6, CYP3A5, DAXX, DDR1, DDR2, DICER1, DIS3, DNMT3A, DOT1L, DPYD, EED, EGFR, EP300, EPHA3, EPHA5, EPHA6, EPHA7, EPHB1, EPHB4, EPHB6, ERBB2, ERBB3, ERBB4, ERCC1, ERCC2, ERCC3, ERCC4, ERG, ERRFI1, ESR1, ETV1, ETV4, ETV5, ETV6, EWSR1, EZH2, EZR, FANCA, FANCD2, FANCE, FANCF, FANCG, FANCI, FANCL, FANCM, FAS, FAT1, FAT3, FBXW7, FCGR3A, FGF14, FGF3, FGF4, FGF6, FGFR1, FGFR2, FGFR4, FH, FLCN, FLT1, FLT3, FLT4, FOXL2, FOXP1, FRS2, FUBP1, GABRA6, GALNT12, GATA1, GATA2, GEN1, GLI1, GNA11, GNA13, GNAQ, GNAS, GRIN2A, GRM3, GSK3B, GSTP1, H3-3A, HDAC2, HFE, HGF, HLA-A, HLA-B, HLA-C, HNF1A, HOXB13, HRAS, HSD3B1, HSP90AA1, ID3, IDH2, IDO1, IDO2, IGF1, IGF1R, IGF2R, IKZF1, INHBA, INPP4B, INSR, IRF2, IRF4, IRS2, JAK1, JAK2, JAK3, JUN, KAT6A, KDM5A, KDM5C, KDM6A, KDR, KEAP1, KEL, KIT, KLHL6, KMT2A, KMT2C, KMT2D, KRAS, LMO1, LRP1B, LRP2, LRP6, LYN, LZTR1, MAF, MAGI2, MAN1B1, MAP2K1, MAP3K1, MAP3K13, MAPK1, MAX, MC1R, MCL1, MDM2, MED12, MERTK, MET, MITF, MKNK1, MKNK2, MLH1, MLH3, MPL, MSH2, MSH3, MSH6, MST1R, MTHFR, MTOR, MUTYH, MYB, MYC, MYCL, MYCN, MYD88, NBN, NCOR1, NF1, NF2, NFE2L2, NFKBIA, NKX2-1, NOTCH1, NOTCH2, NOTCH3, NOTCH4, NPM1, NQO1, NRAS, NRP2, NSD1, NT5C2, NTHL1, NTRK1, NTRK2, NTRK3, NUDT1, NUP93, NUTM1, P2RY8, PAK3, PALB2, PARP1, PARP2, PARP3, PARP4, PAX5, PBRM1, PDCD1, PDCD1LG2, PDGFRA, PDGFRB, PDK1, PHLPP2, PIK3C2B, PIK3C2G, PIK3C3, PIK3CA, PIK3CB, PIK3CG, PIK3R1, PIK3R2, PIM1, PLCG2, PMS2, PNRC1, POLD1, POLE, PPARG, PPM1D, PPP2R1A, PPP2R2A, PRDM1, PREX2, PRKCI, PRKDC, PRSS1, PRSS8, PTCH1, PTCH2, PTEN, PTPRD, PTPRO, QKI, RAD21, RAD50, RAD51, RAD51B, RAD51C, RAD54L, RAF1, RANBP2, RARA, RB1, RBM10, REL, RET, RICTOR, RNF43, ROS1, RPA1, RPTOR, RSPO2, RUNX1, RUNX1T1, SDHA, SDHAF2, SDHB, SETD2, SF3B1, SGK1, SLC19A1, SLC22A2, SLC34A2, SLCO1B3, SLIT2, SMAD2, SMAD3, SMAD4, SMARCA4, SMARCB1, SMO, SNCAIP, SOX10, SOX2, SOX9, SPEN, SPOP, SPTA1, SRC, STAG2, STAT3, STAT4, STK11, SUFU, SULT1A1, SYK, TAF1, TBX3, TEK, TERT, TET2, TGFBR2, TIPARP, TMEM127, TMPRSS2, TNFAIP3, TNFRSF14, TNKS, TNKS2, TOP1, TOP2A, TP53, TP53BP1, TRRAP, TSC1, TSC2, TSHR, TYRO3, U2AF1, UMPS, VEGFA, WRN, WT1, XPC, XPO1, XRCC1, XRCC2, XRCC3, ZBTB2, ZNF217, ZNRF3
Column: 12920_2022_1376_MOESM1_ESM.xlsx-Supplementary_TCGA_PM2_data-Unnamed_53
Caption: extracted mutations of pm2.0-covered genes in the TCGA data using Python 2.7 (Additional file **1**)  Additional file 1: Table S1. Gene mutations in the TCGA cohort

Paper: PMC9636686
